Paper: PMC10984390
Gene lists read by software from the paper's tables and supplementary files (Rummagene). Names were converted to human gene symbols, whatever the organism studied; row order is not kept.

Column: Supplemental_Table_S1.xlsx-Sheet_2-Symbol
Genes (791): SMG8 SGK3 ABLIM1 GASK1B SPMIP9 RSU1 TBX3 COL22A1 INO80C SGSM1 AICDA ZNF385B FRZB RPP38 PIP MARCO ZNF395 FXR1 DRD1 POLQ ERAP1 P2RY1 ARHGAP20 SOFU1 AFM ZNF518A SH3GL3 PHC1 NPHS2 BMP10 CD244 COL3A1 SERPINA12 FFAR4 LPL FYB1 TRIM38 MRPL3 OAS2 ANKRD34C SUSD4 PAWR RUNX1T1 CSTA ARSJ ZNF782 RSAD2 MRPS30 WWOX TCF24 TMEM178B NEBL STXBP5L LRRC31 PTF1A RRM2 IL1R1 ERCC6L2 CCL23 FAM3D CABLES1 MGAM TMEM273 DIPK2A EIF3E NT5DC4 RGMA FIGN GCNT2 LIX1 GYS2 KBTBD8 TP63 ZNF692 PALLD CCNJ NREP A2M GCNT1 DPRX PKIA TENT5A SMYD3 NKX2-3 HAVCR2 KCNA2 CMC1 CCDC112 MAP3K7CL APBA2 GPAM ENAM ADSS2 FAM167A SYCP2L PDGFC MPO ITPRID2 ACTBL2 MRPS28 CD5L MBD3L3 SCARA5 PTPRM SDSL OLIG3 TTC21B SPATA9 SLCO5A1 CRTAC1 CHST4 JMJD4 IGSF9B FCGR3B CC2D2B BFSP2 LRRIQ4 GATA6 HMCN1 SCNN1B RNLS AFP UPP2 DYRK2 B3GALT2 GLDC HNMT MCMDC2 IFNK BTBD8 FCAR NCR1 ABAT TRPM1 GOLGA7 GALNT17 APPBP2 F2RL1 SLC28A3 FCRLA TRIM24 LIPM OR10J1 ABTB3 TMPRSS11D OVOL2 TRIM55 COL19A1 SLC12A2 SERPINA6 PCM1 NUBPL RMDN2 PLOD2 CPS1 SPATA46 MARVELD3 LZTS1 TTC39C DEFB107A MED30 TLL2 CSPP1 SIX6 BRIP1 HSF5 GCM2 PTPRD PDSS1 PINX1 DAAM2 EPB41L4A EXTL3 NLRP9 RAP2B FBN1 LRIF1 ZNF510 TEKT3 ARPP21 INTS2 GPT2 SAMD9 SELL HEBP2 ADAMTSL1 LPO TEK AXIN2 ZNF658 KIF14 CHST11 PAX3 CD84 PTER MOS CIBAR1 SEMA3C IL6 OXTR NEK7 IL12A MYL12A SCART1 NMT2 SPACA1 IRX3 PRTFDC1 TMEM183A MYO1B NTN1 C4BPA CDYL2 CCDC80 FCRL5 RHOBTB3 FOXI3 ADD2 UCMA KCNJ3 SNAP47 MEF2C BANK1 CD48 EPHX4 ERAP2 NCAM1 LCMT1 CD86 ITGB8 RPLP1 SLAMF1 RFX6 MEX3B PCGF1 CA4 SANBR BASP1 H3-4 LSM5 MIGA1 CATSPERE GNAI1 LAMA4 TRNT1 GAD1 MAB21L1 SLC16A9 LGR4 EMILIN2 GCM1 PDGFRL PLCH1 HSPA13 FAM181A LMOD2 CNGA1 TRIM7 PGGT1B ZNF24 CCDC34 ATP6V0A4 JPH1 DNAJC19 SIPA1L1 RNFT1 ITGA4 PLAC8L1 ANKRD29 DSEL NTF3 SMCP BLK CD200R1 MAST4 FAM110C DNAH8 KLRB1 TMX3 DHRS11 CRNN PCNA COCH NIPAL1 STARD5 ANK2 MED13 SLC1A1 ADGRE1 FBXO40 SESTD1 RPS23 ADAMTS16 ABCB1 FAM171A1 CATSPERB ZNF503 OTUD6B OSBPL6 DACH1 KCNJ6 ATP5PO ANKRD31 RPH3A WSCD2 TMEM108 IRX5 MSRB2 LSMEM1 MSTN ANKRD34B SCNN1G GRHL2 USP43 MAP3K9 SLC41A2 AGR2 GFM1 ARHGAP25 OAT PPP1R9A RPTN PIK3R5 UBE2E3 EPHB1 SDS CTSV PLCL1 FAM169A ZFPM2 CRYBG3 WASHC3 HABP4 IL16 CEP78 GKAP1 TBCA NLRP12 DYNLL2 MYLK3 CFAP300 NTPCR TSHZ3 CES5A CCDC88A CREB5 TMEM171 SQOR FGL1 L1TD1 NRCAM F2RL2 CCDC7 RTP1 USP13 ST8SIA1 PRIMA1 DCLRE1C USP18 FREM2 CADM3 C1QL2 MINPP1 DUSP14 FHL2 PPP4R4 DNTT ELP2 KCTD3 GSTA1 TMEM14C PPBP SCN10A RPRD1A AKAP6 LAMA1 FOXJ2 THSD4 CACNA2D1 ADORA1 MEIG1 S100Z TMEM144 ARMC3 GABRP SH3BP5L ATIC EDDM13 SH3RF2 BCAS3 RAB32 CIMAP3 TLE7 WFIKKN2 FOXB1 DMRT3 TRIM37 CDH3 SLAMF6 CDC42EP3 PDZK1IP1 MYOG GNB5 HACE1 GINS4 FASLG FAP PRXL2C ADGRA3 EYA4 LRTM1 RIOX2 MTMR9 MAPK8 IKZF2 PCDH7 TJP1 ACSL5 G6PC2 VSTM4 SYT9 CMPK2 ARRDC3 RBMS3 ACMSD NOS1AP CAMK2D NTMT2 PRLR ACO1 CD200 REL LYPLAL1 EDARADD GPRC6A SLC27A2 FCRL4 ANKRD22 SERPINA3 ZNF800 ASPM SLC24A3 SYCP1 MYO5B DENND1B TBX18 KNG1 RBM19 MARK1 ADH1C PTPN21 SLC6A2 MYBPC1 SYNRG MYO5C ZNF281 SLC6A11 INHBA GDNF PDXDC1 RASGRF1 RNASE4 BMERB1 CDC14C COL28A1 ASAH2B GABBR2 GPR33 CLCA4 ZNHIT3 GMNN IVL PAPSS2 FIGLA LMCD1 DENND11 OR10J5 EMP1 RBM24 MYT1L SULT1C4 RIC3 TRPS1 DDI1 SLAMF7 VCAN SLC26A4 MGAM2 SP5 GNAT3 SMIM28 RRP15 EXOC6 PDLIM1 ABRA ABCB11 HRG TMSB10 LMO1 TAT RABIF TBX5 CPB1 CD70 ADCY2 ZNF25 TDRD5 AQP9 CD36 TPD52L3 GCNT4 CYP26A1 FN1 SOX6 ST8SIA3 GALNT1 TECTB CRHBP TSPOAP1 ITLN2 CHD6 UNC79 UXS1 RACK1 BTBD7 CDC27 CYP4B1 GCSAM NLRP8 CAPN2 NR1I2 EXO1 CPLX2 RGS1 DSCAM TSPAN2 FRMD4A CRACDL WNT3A CLEC5A SETBP1 CER1 APCS PPM1D SAMSN1 HHEX SMLR1 RBBP8 CRPPA TGFA CDH13 VAV3 MSI2 SLC14A2 TMED3 TMEM174 NUDT16 CFAP161 TAAR6 KLRG1 FANCC PREP ACTC1 CD1D LCA5 TMPRSS11E FYRD1 SYCE1 NBEA ARHGAP24 ACBD7 PDZRN3 SGCD LCE5A TAS2R4 SSBP1 BEST3 RGS2 METTL22 ZDHHC21 FAM170B PCARE KCNQ5 FUT8 GJD2 WNT9A CABYR PDE11A CYP26C1 CDH4 SH3BGRL2 ZNF672 SPAG17 SERTAD4 ZNF396 CLIP4 KLHL31 GAS7 CXADR SCP2D1 PYDC2 STAB2 KCNA3 TRIQK STAMBPL1 SULT1C2 NLRP5 ADAMTSL3 TGIF1 CPN1 ADCYAP1R1 EDN1 MRAP2 GKN2 DDX60 STMN4 OPALIN GABRR3 HSBP1L1 LCT CALCRL TMEM213 GC ILDR1 DNAJC10 CCDC185 MEIKIN COXFA4 TRUB1 ABCC2 MFSD6 SIM1 CMAS MYRIP POC5 SPX WEE2 NEXN BLNK CAP2 SNTN CCDC169-SOHLH2 DNMBP MTUS1 CXCL2 GJA5 FREM1 CXCL8 LYG2 TAAR8 GULP1 SGO1 ACKR1 ETS1 ZFHX4 ANKRD40CL CYP2E1 MOB3B STAT4 DNER SLC26A3 FBXL7 KIF26B IQGAP2 ATRNL1 ACTL9 EGFLAM M6PR TAL1 KIAA1217 GPR39 GATA4 SLC15A4 DTD2 C6 OLAH CHIA TAS2R3 NLRP2 GNA14 GOT1 ADAMTS3 OR2AE1 COL1A2 B3GNT2 CADM2 KCNMA1 ARHGEF28 GFI1 BMPR1B TRDN GDPD1 ICOS SAMD5 PPFIA4 SIX2 LHX5 BNC1 GRAMD1B C2CD5 PAK1IP1 AKT3 CAVIN4 CAPN8 CSGALNACT1 GNAO1 ALDH18A1 TMEM17 PRDM14 FETUB PTCH1 MAP2K6 LURAP1L NXPH2 ONECUT1 PIWIL3 KIF27 FCRL1 PITX2 PRRC1 FZD3 SNX24 ALDOB RASSF6 CORIN TENM3 CHPT1 SMTNL2 ARHGEF38 LRATD2 ZBTB18 KLKB1 JAZF1 FCRL3 CWC22 TBX15 EGLN3 PSAT1 SUPT4H1 SATB2 LRRC34 GATA3 PCDH18 LAMA3 ESRRG SCN3B CMKLR1 YTHDC1 PIP4K2A MEIS1 ZNF397 TSPAN13 WWC1 SAMD12 HPS1 STK32B CYTL1 LIN28B EML6 TSHB ZNF23 PERP RCN1 KYNU DHRS9 TMEM106B ZNF558 KCNK5 MAPRE2 ETAA1 IL33 GREB1L FRA10AC1 ARL14 TFPI TGFB2 TAAR2 CHI3L2 TAS2R39 GLIS3 ZBTB41 GLI3 INAVA CCDC196 F2R PDE3B TECRL SYT2 HSD17B2 HHAT MAK

Column: Supplemental_Table_S1.xlsx-Sheet_3-Symbol
Genes (825): NPAS2 DHRS9 DCLRE1C ING3 EPB41L4A CTAGE8 MAN1A2 ACTA2 ZNF704 ZNF658 TKTL2 FAR1 NAMPT RPL31 GLRX ZNF503 FFAR4 PDLIM1 STK39 REL CABS1 MRPL3 SERPINC1 ABCB11 SCCPDH GCSAM MECOM RLN1 TRNT1 SYT2 JAZF1 OR6J1 MLANA COXFA4 STARD5 PHC1 RPTN DCUN1D5 NCAM1 RSPH4A PROSER2 PIP4K2A SCART1 RASGRP1 CD244 SLC71A2 SOFU1 GSTA1 HDC DPT MAPK8 PROKR1 STARD3NL NKX2-3 EPHX4 ANKRD66 F2RL2 FBP1 PCSK5 THBS4 ZNF845 GLRB HPS1 EPHB1 INAVA GPR6 ATP2B1 FXR1 GYS2 ITIH5 GZMA IL1R1 KCNK1 LCT SLC15A4 CDCA7L BRINP3 SLC16A12 FAM171B CPS1 SLC14A2 G6PC2 TBX19 NTF3 ANXA1 CSN1S1 LMO1 ELOVL4 GPR45 ZC3H14 BORCS5 CAPN2 PRTFDC1 FILIP1L FCRL3 CCDC71L CD200 MYT1L TBX18 ARAP2 SLC35D2 ROPN1L MRPL32 GRAMD2B GBA3 CAVIN2 HENMT1 SAMD9 ROCK1 ATP5PO SPX HHAT SPMIP9 PRXL2C LMCD1 MSRB2 GKAP1 HABP4 TECRL TMX3 VRK1 NTPCR IDE SLC27A2 CCDC185 AOPEP ALDOB VTCN1 FAM131B KCTD3 MGST3 NUP107 GRIA2 MDM2 SULT1B1 ZNF782 KIFAP3 HS3ST1 CDK6 BLK TMEM254 PDSS1 GATA6 PTPN14 PARD3 FAM25A EPS15 C4BPA GSTK1 PAX4 UNC5C PTPDC1 LAMA4 CHD1L CATSPERE P2RY14 LNP1 MCMDC2 MCC GOT1 TCF24 IL16 SLIT2 DDX47 STAB2 PLEKHS1 TBC1D12 TAS2R4 CENPF SUSD4 SLAMF6 FBXL7 OR10J1 ATAD1 HS1BP3 QRFPR SLC26A4 CYP1B1 WWOX HSD17B7 EXO1 TMEM14C BCL2L14 NRP1 HGD PRLR FMO5 CD86 WNT9A TCERG1 ZBTB41 ICA1 NCKAP5 DNAJC12 DNAJC10 PTF1A MAP9 RIOX2 RPA3 GPR52 ACTN2 LZTS1 CD68 GRXCR1 MEX3B ANKDD1B MOB3B ETS1 NTRK3 ACKR1 SYCP1 CCDC88A HSD17B2 FIGN LRP6 ZNF692 ACBD7 GPR39 SATB2 FRS2 TGFB2 RUNX1T1 YEATS4 BMPR1B SLC26A3 SPAG6 SCG5 GIMAP5 NHLH2 ADAMTS16 RACK1 IL21 RTP2 CBR1 KIF11 TAF3 STK3 IGSF11 CADM3 FAM151B SELE RRP15 RGS2 GCC1 PTPN21 TRIQK ADAMTS12 GLI3 TEK CASD1 PCDH10 TSPAN13 TPRG1 CHD6 FBP2 SAMD5 RPP38 IFIT2 TMEM244 ODAM CHIT1 P3H2 CD200R1 ANKRD31 ASAH2B ZC3H15 CLEC5A VSTM2B CRYBG3 IL33 OR2F1 SPATA19 AKAP6 TRPS1 KCTD8 DNAJC1 CACNA2D3 MINPP1 HOXB4 USP14 PRKCQ LHX9 SMCP FABP1 ADGRG6 ACSL5 IL31RA MRAP2 CBR4 PYROXD2 SERPINB5 TLL1 ARHGEF26 TMEM213 ST8SIA1 GPR63 MTMR9 APOLD1 GRAMD1B PTER DYNC1I1 CEP120 JMY TNIP3 ARSB CIBAR1 KBTBD8 CASS4 ATOH1 ABCB1 PRRX1 NDST3 CWC22 UCMA CPE EOMES UBQLN1 NDUFB6 CRNN PALMD UPK1B KIF26B MTR GCM1 CCDC196 DEPDC1B VNN1 FOXI3 PSMD11 GUCY1A1 FMO4 ANKRD29 RGS1 PIK3CG C14orf132 PACRGL ADSS2 MBD3L3 PITX2 ARSJ AP3B1 SPINK4 PPP1R42 TNP1 CACNA1A TXNDC8 ADGRL3 EPHA4 SLC8A3 CREB5 ANK2 ETV6 GABBR2 PKIB ELL2 COL22A1 CCL19 CSNK1G3 KCNS2 ISL1 KHDRBS3 GRID2 GABRA2 COMMD3 WNT5A GUCY1B1 UBE2E3 ANKRD22 UQCRC2 WWP1 CD48 CATSPERB CXADR MTX3 CCDC152 GHSR MANEA GTF2A1 C6 CDC14C C2CD5 SLAMF1 IFNK RAP1B CYP26A1 IRX6 TDRD5 TRPC3 CMC1 ADGRA3 ITGB1 CHI3L2 SLC22A16 AHR OVOL2 MAP1LC3C GABRG1 RWDD3 SPMIP10 C3orf52 SCN3B TAAR8 DENND11 CTSB CMYA5 PAX3 HSPA13 VWC2 RIC3 FCRLA NMT2 TPD52L3 NBPF19 PAWR F5 ILDR1 ANKRD34B TAS2R60 CD101 ZNF385A RNLS VWA3A PCDH9 DHX36 TRAM1 MRPS30 FGFBP3 CH25H PEX12 ITGA5 TMSB10 PSMG2 PTCH1 FNIP1 SNX5 TMEM144 FAM169A MON1B RRM2 CHORDC1 ZNF169 BARX1 GATA3 HHEX KCNV2 NT5DC3 DNTT STXBP5L CAMK2D TMCO1 MMRN1 GSTO1 EEA1 RAB18 GCNT1 CLIC6 TTC14 SYCE1 ESM1 GPR22 ACTL9 EPHA1 SYBU TAS2R41 TAS2R3 NOS1 GJA5 DTHD1 SPACA1 M6PR RAX TMEM14A GATA4 ALCAM CALCRL PID1 IGSF9B MED30 AICDA FYRD1 MARCO CTSL FCRL4 CD2 B3GALT2 HAVCR2 BTG3 RSU1 UHMK1 ZBTB18 KYNU MOXD1 APCS TXLNB AXIN2 FANCC ZSWIM2 SLC3A1 NAA35 F2RL1 AJAP1 CSMD2 ITLN2 CCNJ ARHGAP21 CCDC3 RUNX1 IRX1 HOXB9 AQP8 IRAK1BP1 ITPRIP PTPRD CAPSL FAM167A CPED1 IVL TGFA SLC28A3 TNN L1TD1 SETBP1 ADGRE1 SELP ARHGAP5 FHL2 NWD2 TTC27 DOCK8 ASPM CHIA LAMA3 FASLG CIMAP3 XCL1 TMEM17 TRIM33 ESR1 ARHGAP24 IQGAP2 THSD4 PPP1R3C ATP1B1 EPHA5 PCGF1 CRHBP IL20 BECN2 ATP6V0A4 PRKAR2B FCGR3B NPHS2 CSTA SFT2D2 ITIH2 SLITRK5 TPD52 MYO5C EXOSC9 SELL KCNE4 CLIC5 UPP2 LAMB1 TTC39C PLAC9 GREB1L CDYL2 GPAM FAM3D SH3RF1 DENND2C ERCC6L2 MAST4 CPPED1 NEBL USP13 AKT3 SULT1C2 HSP90B1 NUBPL UCK2 PTGFRN CAPN8 SIM1 ABCC2 HNMT ACMSD OPCML ZNF281 ZNF367 CD84 ARMC1 TBCA GIMAP1 LCE5A CCL23 LSM5 ZNF510 KCNJ6 GLDC MYPN RGS18 OLAH OTUD1 MSX2 MYO1B C7 CC2D2B TUT7 CFAP43 TMEM123 SLC38A4 AOX1 ROS1 COL28A1 PTPRC C1QL2 LRIF1 NOS1AP NR5A2 SLC35E3 PCDH18 LYPLAL1 GOLM1 UXS1 PLCH1 IRX5 GABRB1 DIPK2A ATP9A SMLR1 TDRD6 KIF14 NTM SP5 LOXL4 FOXJ2 CD5L PLA2G7 TAAR2 KIF27 ACTBL2 MLLT10 FBXO40 HMGB4 FYB1 RAP2B EXOC6 ARFGEF1 ZNF672 SNX24 BPNT2 ARMC3 NOTCH2 MIOS RGS13 TAS2R39 GPR137B CDH4 STAT4 LIPM NCOA4 SGO1 GZMK KLRG1 MAB21L3 HOXB3 DAPK1 BMI1 PDCL3 GGH SMYD3 ZDBF2 HOXC13 NEK7 MGME1 VNN2 EIF5A2 DEFB107A PPDPF TBX5 CMAS CCDC7 SERPINA3 IKZF2 PDGFC PIP AGR2 PON2 SSBP1 DPH6 FAT2 MGAM2 SPATA46 PON1 SFMBT2 AMPD1 B3GAT1 SLAMF7 ATP6V0E1 RBBP8 FZD10 FGF14 H2AZ1 TLR4 IL7R F2R TSHB PLD5 LY96 RABIF SERPINA12 NBEA ZNF217 MGAM NDST4 SLC1A1 CABYR B4GALNT2 CYP26C1 CSN2 NOC3L SALL1 KLRB1 SERTAD4 CRTAC1 GABRA4 TAAR6 CHMP2B OTUD6B TCF21 DENND1B WEE2 PHLDB2 IRX2 IL2 TTC21B STAMBPL1 HOXB13 ECRG4 IGSF3 SKAP1 MARK1 CTSV KCNMA1 MPP7 RUNX2 PABPC4L PINX1 GASK1B FCRL1 BLNK ACO1 WASHC3 EEIG2 CRB1 MEIG1 DTX4 ATP6V1G3 ADCY10 PCNA KIAA1217 ADCYAP1R1 DNAH14 SST CPN1 SLC13A4 TENT5C CFAP161 B4GALT1 IFIT1 FZD8 SMIM28 PAPSS2 SMU1 LCMT1 EMB TMEM132B KIRREL3 TBX3 DDR2 OR10J5 C1QTNF3 STX11 GPR33 A2M DPH5 SNTN ATP12A POC5 CCDC181 CHST10 DNAJC19 DAPL1 SKIDA1 TSPAN2 EIF3E STAM NIPAL2 ATP23 FAM180A TNKS2 GNB5 HEATR1 NKX6-1 GPR161 ADCY8 SERPINA6 GCNT4 R3HCC1L FRA10AC1 CTSO DTD2 FCRL5 SERPINE2 CUL2 ZKSCAN2 SIKE1 EDARADD SDK1 CYP2E1 TRIM24 S100Z FAM171A1

Column: Supplemental_Table_S1.xlsx-Sheet_4-Symbol
Genes (833): RTP1 AUH SMU1 NR5A2 C14orf132 BOLL TMPRSS11B OAS2 HSBP1L1 SPAG17 COL19A1 TXNDC8 CDCA7L SLC12A2 REC114 ADAD1 KCTD8 GPT2 CSN2 LURAP1L AFM FGFBP3 SH3RF2 YEATS4 GPRC6A UQCRC2 GOLM1 LY96 ROS1 HACD1 ODAM PON1 ADH1C ADAMTS12 GNAI1 ARRDC3 LPIN2 FBN1 FREM1 ST8SIA3 RPRD1A LRATD2 BCAS3 PGM5 PCDH8 CDC42EP3 CDC27 VAV3 PPBP NRCAM MAP2K6 RGS13 NTMT2 CD68 PIK3R5 ALDH18A1 BMERB1 GLRB DDR2 SQOR IDE TNP1 RPL31 SLC22A16 ROCK1 CEP78 SYNRG STARD6 CCDC152 TRIM33 CCDC169-SOHLH2 VN1R4 DAPL1 ERAP1 CORIN HOXB9 MKS1 LRRIQ4 EMB FAABTP EEA1 TBX19 FAM110C RFESD PACRGL CDH3 PRIMA1 CER1 EPS15 ARMC1 ANKRD66 PPM1D TNR RASSF6 CCDC112 APOLD1 RGMA GIMAP1 ABRA GAD1 TMEM236 LRRC10 H3-4 ETV6 FIGLA ARL14 ADAMTS1 RNF17 PDZK1IP1 TTC17 DDX47 NUDT16 ALCAM STK39 TMEM244 CPED1 PALM2AKAP2 FZD10 LIN28B CLCA1 MON1B DPRX NUP107 PARD3 KCNV2 METTL22 ACTA2 TENM3 RPL14 ZSWIM2 KLHL31 BARX1 TUT7 MAP9 GNA14 MYBPC1 CRPPA NEK1 SUPT4H1 PRDM5 FGGY SLN SLC6A11 PTPRC GRHL2 NWD2 ZNF396 CSMD2 FZD8 CHRNA5 CPE MBNL1 GZMA FAM170B CCDC141 UNC5C SIX6 LNPEP TAS2R60 USP43 SULT1B1 GABRP DPH6 SH3BGRL2 SDSL HHIP PLPP3 DMXL1 SOX6 DDI1 HS1BP3 SVEP1 PTPRM ICOS ZNF397 LPL ATP2B1 SH3RF1 UGT8 LGR4 RFX6 DAPK1 STMN4 COL3A1 FNIP1 CHST4 PRRC1 KNG1 SPATA19 TFPI CASD1 JPH1 WWC1 ITPRID2 RUNX1 GALNT1 GRIA2 PLEKHS1 AQP9 PCM1 ITPRIP NEIL3 CBR4 FOXB1 STAM ARPP21 MSI2 GSTO1 TMEM183A BTBD7 CYTL1 LAMB1 UCK2 CCDC6 PIWIL3 SKAP1 IRX6 RPH3A PRDM14 P2RY13 PALMD SCN10A FAM151B PHGDH LYPD1 RET WFIKKN2 CTSO CARMIL1 ZFHX4 DNAH8 SLC16A9 FAM181A MAP3K9 SIKE1 CNOT2 CMPK2 INO80C CTSL TLL1 ARHGAP20 RGS18 ELOVL4 SALL1 L1TD1 NPAS2 PCARE ITGA4 ADORA1 GALNT17 MAP1LC3C FN1 TMPRSS11D GRAMD2B TPD52 KCNK5 MMRN1 DNAH14 FRS2 ERN2 RCN1 EDN1 MDM2 DEPDC1B RSPH4A EMILIN2 TMEM171 PLAC9 NBPF19 MED13 MYPN TMEM114 WSCD2 UHMK1 PTPN14 GABRA4 TGIF1 SFT2D2 PSAT1 CSGALNACT1 BRIP1 TRIM22 NCKAP5 RTP2 RBM46 HRG USP33 NMNAT3 ZNF385B OPCML VTCN1 TAS2R41 TRDN CALB2 SLC19A3 COCH NRP1 PCGF5 TP63 TRIM37 CLIC5 KCNE4 CD101 MYL12A SESTD1 MIGA1 EOMES GINS4 BRINP3 COL10A1 TMEM132B ZNF169 GPR45 NOS1 ENAM SSBP2 KCNK13 SGCD TMPRSS11F ATP6V1G3 ADGRG6 LIX1 PDE11A DTHD1 ZNF385A GUCY1B1 UPK1B ATP23 CNR1 NLRP2 KCNK1 ADAMTSL3 POPDC1 BDKRB2 ZKSCAN2 GOLGA7 DOCK2 MTPN TCF21 LHX9 TMEM14C EYA4 AMPD1 CTSB ZNF367 MTX3 PDXDC1 MAMDC2 SPMIP10 GSTK1 PCDH7 PHACTR1 ARHGEF28 PDZRN3 ERAP2 DNER CAPZA2 TMCO1 PON2 GPR52 USP14 GABRR3 BNC1 CENPE DTX4 POU4F2 GJD2 ZNHIT3 POPDC3 ETAA1 GRID2 GC NDST3 LCA5 ZNF395 CRB1 ITIH5 PPFIA4 CCDC181 RPS23 BEST3 TRPC3 VSTM2B DYNC1I1 PPM1E SLC38A4 QRFPR SLITRK5 ARHGAP42 B4GALT1 GAS7 IGSF11 SPINK4 GNAT3 SIPA1L1 ANXA1 GFM1 TMEM273 VWC2 AP3B1 FAT2 MANEA NT5DC4 MGME1 HGD PCDH9 CENPF DMRT3 ATP1B1 MTUS1 RAB18 SELE ADCY10 EPHA4 RSAD2 PAX4 SLC3A1 R3HCC1L ANKRD40CL TJP1 FGL1 CAP2 GRIK3 SKIDA1 CDH13 SULT1E1 LSMEM1 LNP1 SERPINE2 COL1A2 MIOS SAMSN1 ANKRD1 FBXL13 CHST11 OAT MYRIP BFSP2 ADGRG7 GUCY1A1 CCL19 MSTN LRRC34 UGT2A3 MGST3 MRS2 THOC1 TMPRSS11A FGF14 IL12A TLE7 INHBA PLOD2 NPFFR2 HSP90B1 PCDH10 OR6J1 CCNA1 NIPAL2 CCSER1 RWDD3 PKIB NEXN ARFGEF1 C1QTNF3 PPP1R9A HHLA1 ADGRL3 TMEM174 GPR160 PDE1B TRIM55 FAP TMEM106B WNT3 SH3GL3 CPB1 MTAP LMOD2 INTS2 WNT5A FUT8 CA4 GPR171 STK3 CBLB DOCK8 PSMG2 PDE3B GBA3 XCL1 ANKDD1B CYP4B1 OLIG3 CHST10 ATOH1 DYNLL2 FREM2 TAL1 FZD3 PEX12 CSNK1G3 DPP4 ACTC1 ATRNL1 PRKCQ SLCO5A1 CMYA5 GDPD1 FETUB PPP1R3C CAVIN4 MLLT10 ESM1 IFIT2 TXLNB KIRREL3 ATP9A DAAM2 USP18 SCNN1G HMCN1 EPHA1 IL2 HOXB3 RUNX2 DACH1 TRPM1 NDUFB6 CACNA2D3 ACTN2 SIX2 PAK1IP1 TTC29 THBS4 PABPC4L SYCP2L NPY2R ARHGAP21 CNGA1 LRTM1 TPRG1 ABAT ARHGAP25 YTHDC2 OR2AE1 CLCA4 P2RY1 ADAMTS3 TSPOAP1 SERBP1 DUSP14 FILIP1L JAK1 CHIT1 TLR4 CABS1 GRXCR1 HOXB4 EXTL3 HSF5 IFIT1 OXTR GABRG1 MAP3K7CL FAR1 PRRX1 KDR NAA35 PID1 P3H2 SERPINC1 FBP1 LRP6 C5orf63 MAPRE2 MFSD6 ENPP5 MYL1 FOXL2 MRPS28 GADL1 GIMAP5 APPBP2 INSYN2B LAMA1 LOXL4 GFI1 DNMBP MOXD1 PPDPF OTUD1 KIFAP3 PALLD FAM25A EGFLAM SCAF11 ADAMTSL1 TKTL2 HMGB4 GPR161 CFAP300 HSD17B7 CHD1L NT5DC3 LHX5 NREP ZNF800 PHLDB2 SPAG6 MEIKIN CD2 MEIS1 MTR GMNN ZDBF2 TMEM254 CD36 MRC1 MRPL32 PNPLA8 TENT5A GADD45A ADCY8 RASGRP1 ARAP2 TRIM32 LRRC31 SMG8 PLAC8L1 SGSM1 ELP2 GLRX KLKB1 TXNL4A SLC41A2 YTHDC1 PGGT1B ORC5 VSTM4 CPLX2 DPT RMDN2 LRAT HECTD2 E2F3 B4GALNT2 DSCAM ZNF23 TMEM252 COMMD3 GCNT2 VWA3A AOX1 GAS2L2 HS3ST1 SKOR2 SOX21 SUCLG2 CXCL2 HEBP2 GULP1 GNAO1 ZFP64 MYOT SFMBT2 GABRB1 ATIC CXCL8 IL21 GDNF BMI1 ITGB8 SLC66A2 SDS TRUB1 GCC1 CAPSL DHRS11 CMKLR1 KCNA3 NXPH2 RBM24 HEATR1 EML6 RBFOX1 GABRA2 ICA1 CACNA2D1 TMEM123 ISL1 HOXB13 DPH5 SCCPDH PKIA NIPAL1 FMO5 FCAR IGSF3 CBR1 APBA2 LYG2 ZNF24 WNT9B PDGFRL CDK6 AFP NTRK3 ARHGEF38 EIF5A2 STX11 PHF24 DMRT1 PREP CPPED1 DNAJC12 DENND2C CCDC34 ZNF704 CLIP4 MOS ING3 TBX15 CHPT1 NDST4 GZMK RHOBTB3 FMO4 CEP120 DDX60 TRAM1 BTBD8 PROSER2 SLC6A2 CCDC71L KCNJ3 DYRK2 BORCS5 AMBN MAN1A2 SLC16A12 RPLP1 KCNA2 NAMPT CSN1S1 ITIH2 MYOG RASGRF1 KHDRBS3 BECN2 PYDC2 ZNF845 FAM131B PTGFRN P2RY14 TMED3 XPNPEP1 TEKT3 KIF11 CYP1B1 VRK1 KCNQ5 JMY PLD5 MS4A10 EMP1 HDC NTM RAX MARVELD3 ZNF217 MPO OR2F1 PLCL1 MEF2C TNKS2 NOTCH2 SPATA9 TAL2 CLIC6 SULT1C4 CUL2 UBQLN1 EXOSC9 ABLIM1 CLCN3 B3GAT1 IRAK1BP1 VCAN DNAAF4 RPA3 ELMOD1 IL6 FAM171B HOXC13 SEMA3C DNAJC1 BTG3 RASL10B AJAP1 TMPRSS11E TLL2 ZZZ3 GPR22 FBP2 MYO5B ATP12A FABP1 BCL2L14 EPHA5 ECRG4 AOPEP MPP7 MAK AQP8 CACNA1A EDDM13 IL20 VNN2 NTN1 ESR1 TPK1 CASS4 SLIT2 RNFT1 CFAP43 TENT5C RBM19 PLA2G7 SLC8A3 ITGA5 BASP1 SYT9

Column: Supplemental_Table_S2.xlsx-Sheet_3_Muscle-Symbol_of_known_imprinted_gene
Genes (8): MAGEL2 PLAGL1 RTL1 BEGAIN MKRN3 DLK1 NDN PEG3

Column: Supplemental_Table_S3.xlsx-Sheet_2_Liver-Gene_symbol
Genes (236): PDE4B METTL2A SIPA1L2 OR2T11 SLC10A2 SSTR2 YTHDC2 SCMH1 EFCAB3 SALL2 ZDHHC17 OTX1 CMYA5 RASGRF2 ABCB1 BANK1 METTL13 CHCHD4 FCER1A PALM2AKAP2 CHCHD2 TOMM22 NANOG PERP CTPS1 NBEA RPRML PDPN VLDLR TTC8 SERPINB2 MYADM RIN3 LIG3 JPH2 CHSY3 SIX3 ELOVL6 PIRT TESPA1 OR4C16 RGS6 OR52P1 EML5 EPAS1 KCTD14 OR6V1 COLEC12 CFAP20DC COL11A1 NDNF SV2C INTU OR4E2 KRT23 MC4R ERG RPS17 RNASE1 ICOS ADAMTS19 PLD5 METTL3 GALNT18 MYT1L RFC3 SNCA APOBEC1 ASAH1 SKOR2 CDX1 NPFFR2 ATP1B3 PRELID3B LCLAT1 UNC13C YPEL5 MYO7A KRT14 TMED7 KRT36 ZNF691 GDF7 CYP4X1 LRRC10 MAP2K3 TLNRD1 ALK LRRC18 CWF19L2 GABARAPL1 MMRN1 COL6A6 OR2T35 RIMS3 FAM209B TMEM71 SMAP2 PDP1 SLC17A4 NCOR2 TEX36 HLA-DOB GKN1 C1QBP FAM151B ELMOD1 WDR11 L1TD1 USP40 MINAR2 OR10G2 COX5B UBE3D HEATR9 TMEM220 WDFY3 CCL2 MTX3 CXCL14 CLEC7A CLDN1 PCDHB4 GLRX3 ADAM23 SLC27A6 OR5K3 CFAP299 PIK3R4 LYZL6 FBXO11 OR52A1 CD69 M6PR PRMT3 MBD3L3 TTLL11 SIGLEC15 KCNK2 RBFOX1 SGCD PLAC8 INSYN2B SERPINB10 TCL1A CACNG5 YAP1 GTF2H5 KRT24 DNAAF11 C10orf53 RBM45 KLHL32 CLCN3 RELL1 CLEC1A SLC4A7 TAX1BP3 HLX SVOPL COL6A5 SAMD3 MDH1 ANHX GDF3 HHIP CCSER1 CCL3L1 LPCAT4 GPRC5D GPRC5A CLCA1 NBPF19 TACC2 LPAR1 ISOC1 BARHL2 CLEC12B GSG1 FLI1 TBX20 OR4F15 SLC17A1 EDNRA CLNK KRTAP4-6 ABL2 SOX7 ANTXR1 DNER KDR DYTN KRT31 PLPP4 KRT33A PHC1 DOK5 TRABD2B CBLN4 OR2AE1 NFYC PAQR5 NECAP1 HECTD2 SLFNL1 SYT1 AQP1 RABEP1 P2RX5 NOTCH4 CLEC12A OR4E1 ZBTB14 NMUR2 IQCM EXO5 DZIP1L ZNF684 ETV1 CAMP C8orf33 FRMD4B SERPINB11 BECN2 PCDH8 ZFP69B MC3R PRUNE2 KCNJ6 MAP1B GSDMC OR4B1 DGCR6L CDRT4 CPSF4L ZC3H12C

Column: Supplemental_Table_S3.xlsx-Sheet_3_Muscle-Gene_symbol
Genes (152): P2RX5 CLTC MCOLN2 MGAM2 NOTCH4 KDM4A MYH3 RASSF4 IL7R RNF144A CAPN14 RHBDL3 C1orf162 FABP4 HFM1 MBD3L3 DNAH9 GNPTAB LIG3 CARS1 GPR63 OR2F1 URB1 SEC22B CCDC69 FARP2 USP32 PRDX3 MARCHF11 CLUH EMB PYGO1 TARS3 L1TD1 SLC45A4 CBR1 OPCML OR6V1 AATF FOXD3 MAB21L3 DAPL1 GIMAP1 CEP112 LRTM2 LRP11 ZNF16 SH3BP5 TMOD2 DEFB112 PTPN3 MCC GM2A MRPS14 SRD5A2 CD68 KCNG4 SFXN5 SKOR2 RASL10B TNN SERPINB2 MAP2K4 GHSR ZNF594 LRRC10B ZNF248 DIO2 TCAF1 CH25H CHSY3 E2F7 OR5A2 SCARA3 OR2V2 MYO10 GPHN PLEKHS1 CLU CX3CR1 TXK STK38L KIAA0319 SLC6A4 TRIM25 OR2T35 PRL LAMB4 MAP2K3 GYS2 PPP4R3A CBR3 ADAMTS19 DEFB113 GGH WDR26 COLEC11 SP100 PCNX1 EIF2AK2 ADRA1B C3orf52 HELZ2 DPPA2 SLC6A7 SPATA6 ANLN CDCA7L SEC16B B3GNT7 SDR42E1 DEFB114 CFAP144 ITGA8 TMEM183A SLC7A11 GIMAP5 GLRA1 OR13C9 OR4D5 OMD SCN11A ADAM21 FAM240B TDRD6 TMEM132E GIMAP8 FAM20A VNN1 RASAL2 ZNF133 SERPINB10 SNAI2 APBA1 SLC39A13 SERPINB8 RANBP17 ADH4 ASPN TOPAZ1 MLANA RGS17 P3H1 SYNRG RAB11FIP5 F2RL3 SLC14A1 OR2T11 COIL EPB41L4B TMEM225 MYADM

Column: Supplemental_Table_S3.xlsx-Sheet_4_Brain-Gene_symbol
Genes (141): WASHC4 ELAC2 SYT9 UMOD AGXT2 GPR87 SPNS3 A4GNT SHC3 TSBP1 ADRB1 CPQ MATN3 ZNF25 NEB WDR35 TAX1BP3 TSR1 NEU4 GLIS3 DAPK2 CBLN4 OR5K3 TMEM174 FILIP1 LRRC39 SUPT4H1 F11R TRIM25 ZNF606 SHLD1 EPB41L5 USP18 LCLAT1 FMN1 KRT31 TMEM98 SPPL2C RASSF2 ADRM1 SLC24A3 SLC6A7 CACNG1 ZNF232 PHF14 RNF135 RABEP1 GIMAP8 RABL2A AKR1C2 DIO2 P2RX5 ZNF329 SCIMP ZNF594 TXNRD1 HMGCS2 SIGLEC15 PAQR9 RPLP1 FSBP SLC1A7 TSTD1 CCPG1 MMP12 EXO1 DHX35 L1TD1 TRIM38 PTGER2 DAPL1 SEC22B CCL2 BANK1 CNGA3 UBQLN1 KCNJ15 CSMD3 CLPX TUSC1 TMEM215 ZDHHC21 TEKT1 FCRL6 CLUH OVCH2 RHOT1 ZYG11A ZNF140 MYH8 ANXA8 MARCHF4 GDPD1 MMD HLF SLC7A13 ETS1 ANXA11 DSEL RAB37 SLC13A5 FHIP2B SPATA6 CADM2 CRISPLD1 BRIP1 LGALS8 DCDC2C LYZL6 FBXO11 ASPH SLC19A2 MYADM UBE2E2 SANBR C1QBP RCSD1 MT3 HFM1 S1PR3 BCL9 SMTNL2 ADGRB3 FOXD2 DDAH1 ZNHIT6 STK32B KRT36 DHX33 NBPF19 TMEM176A MRPS15 BCL2A1 SLC4A10 NDUFV3 PPP4R4 IGF2R NUP93 PRKCQ TMEM37 PTPN3

Column: Supplemental_Table_S8.xlsx-Sheet1_known_imprinted_genes-Gene_symbol
Genes (147): DNMT1 NOB1 DIRAS3 PXDC1 WARS1 FAM50B KBTBD6 DSCAM CPA4 FKBP6 NAP1L5 PON2 BEGAIN GLI3 TRAPPC9 NAP1L4 DLK1 ASCL2 L3MBTL1 DACT2 DHCR7 CMTM1 ADTRP DGCR6L RTL1 MAGEL2 CDH15 PGM2L1 ESR2 SLC67A1 PPP1R9A MAGI2 RB1 GNAS SMOC2 OSBPL5 ZC3H12C GAB1 USP29 CDKN1C NLRP2 PRNP IMPACT ASB4 PON3 LIN28A ZCCHC13 JPH3 LIN28B MEST COMMD1 GDAP1L1 ATP10A SGCE IGF2 CASD1 PHLDA2 CMKLR2 CD81 ZFAT CCDC40 COPG2 AQP1 CHRAC1 IGF2R DLX5 DIS3L2 HTR2A ZFP90 TH HNF1A DGCR6 PEG10 ZNF709 CALCR HOXA4 SNX14 RBP5 DDC RAC1 ZNF597 TACC2 KCNK9 OSBPL1A SMOC1 ZIM2 SVOPL JADE1 DCN SLC38A4 ZNF396 SGIP1 LRRTM1 ZIM3 SNRPN SNURF GALNT6 GLIS3 UBE3A MEIS1 TFPI2 RASGRF1 RHOBTB3 NDN THBS2 TP53 ZDBF2 NAA60 SFMBT2 GATM PARD6G QPCT SLC22A3 MCTS2 INS INPP5F CCDC71L ZFP64 GRB10 NPAP1 AMPD3 DLGAP2 NFKB1 SLC22A2 ANO1 WT1 PRIM2 SGK2 KLF14 MKRN3 PDE10A ST8SIA1 TSSC4 PRKN ERAP2 DIO3 THRB BLCAP PEG3 NNAT PLAGL1 TP73 NTM HECW1 IL6 HM13 KCNQ1

Column: Supplemental_Table_S8.xlsx-Sheet_2_liver-Gene_symbol; Supplemental_Table_S8.xlsx-Sheet_3_muscle-Gene_symbol; Supplemental_Table_S8.xlsx-Sheet_4_brain-Gene_symbol
Genes (125): SGCE SLC22A3 ZFP90 CASD1 ZDBF2 NOB1 GATM GLI3 CDH15 TRAPPC9 MAGEL2 DLX5 SVOPL ZFP64 PDE10A PGM2L1 WARS1 GAB1 QPCT NAP1L4 THBS2 PON2 ADTRP OSBPL1A TP73 DSCAM TACC2 USP29 PXDC1 CHRAC1 AMPD3 KLF14 KBTBD6 KCNQ1 PLAGL1 CPA4 PRNP DIS3L2 GLIS3 RB1 CDKN1C CD81 ZNF396 PRIM2 TP53 AQP1 GDAP1L1 WT1 DIRAS3 NTM PHLDA2 DGCR6L ASCL2 HNF1A NAA60 PPP1R9A NLRP2 TFPI2 SGIP1 GRB10 NNAT PEG3 HTR2A DCN HECW1 CALCR CCDC40 NDN ERAP2 SLC38A4 IGF2 SMOC2 UBE3A PEG10 FAM50B DLGAP2 SMOC1 RHOBTB3 MEIS1 JADE1 DACT2 OSBPL5 INPP5F MAGI2 KCNK9 MKRN3 TH SFMBT2 ATP10A SLC22A2 ASB4 DLK1 RASGRF1 IL6 PON3 COPG2 CMKLR2 DNMT1 PRKN ANO1 NFKB1 ZC3H12C MEST RTL1 DHCR7 IGF2R ESR2 BEGAIN INS RAC1 LRRTM1 CCDC71L PARD6G ZFAT GNAS THRB COMMD1 SLC67A1 LIN28A DDC SNX14 SGK2 ST8SIA1 FKBP6 TSSC4

Column: Supplemental_Table_S9.xlsx-Sheet_2_liver-Gene_symbol
Genes (393): LGR6 FZR1 PLEKHH3 F5 CENPVL1 CTBP1 TRAPPC11 RAD50 SLC25A31 SLC11A1 WNK2 INSIG2 CSNK2A3 CD46 GSK3B ZNF385C SCHIP1 OR10X1 RNF149 PCDHGB1 NDUFAF1 HHEX SNX18 GRN WDR62 NFIA EPAS1 IARS1 MAP4K4 OR3A2 SLC6A6 CLIP3 PLEKHF1 TBL1XR1 PRR9 FBXW11 NDST1 HOXC6 SAP18 TPX2 CORO1C USP29 MREG TBC1D13 ACSL5 THAP3 CAV2 CSF1 LCN1 NCAPG ZFP36L2 ESRP2 NVL UCHL1 OR8J2 TMEM131 ZNF248 POLL MBD3L3 HEATR4 GSKIP OR7C2 KIF26B SLC7A1 TAFA3 SLC35E4 IDUA RPLP0 CPNE2 POLR3K CCNT1 NOL8 PROM1 BMS1 CX3CR1 GNGT2 TNFSF12 CREB3 MRPL30 CDKL3 PARVB OR5T2 MFAP3L CCDC197 COL8A1 BBS9 TSEN2 ZSCAN21 GNAI3 L1TD1 CHPF KRTAP9-1 UBE2S OR2T11 AQP8 OR2A7 PKP2 KCNK4 DCPS ITM2B COBLL1 POLQ TAMALIN ANXA8 ELF5 TEX264 ZFP69B THSD7A DENND6B PIP4P2 MRPS24 TMEM108 HBZ EBNA1BP2 WWC1 CENPP WDR74 TOMM6 EGR2 FLI1 IRX3 MTBP PRICKLE4 STOM B4GALNT2 SOCS5 SH2D3A DPY19L2 IGLL1 MYO5A SGPL1 KCTD18 MTSS2 ELOVL1 LEKR1 FRS3 NELL2 WNT3 SNRNP200 OR2A2 CCDC9B FNBP1L PIGF ANKRD13C RUMY1 PFDN4 OR52N5 ITGA6 TSSC4 INA CYP4F2 OR6C75 OR52N2 FADS1 TMEM125 ALPI CHODL WDR27 ARTN EXOC7 BOD1 RP9 FCER1G SERPINB8 PREB TPM2 USPL1 PLA2G1B OR7D4 RPL22 ZNF548 GFOD1 BCL6B TLX3 ZFP62 STK17A OR56A3 COL1A2 SRGAP2B LHX5 KCNJ5 RAB26 HSBP1L1 KLHDC2 GCLC RUSF1 DAG1 HNRNPD ZNF609 OLFM1 USP18 ANKRD31 WWOX PTER HPX GALNT11 ZNF541 MPHOSPH6 FBXL18 SLC17A2 GRK3 NHSL1 TLR3 IL7R CNKSR1 SYS1 ITM2C CCDC188 STK32A FXYD6-FXYD2 PWWP2B STK24 EPHX2 SPIRE1 RWDD4 FITM2 PHOSPHO1 DDC COL3A1 FGF9 KCNA4 HOXA5 OR51B5 PSAP SGO2 PFN2 ATP5F1B ZFHX3 OR52N1 IRF1 NAA38 DNAAF10 GGH SERPINA3 TTC21A TAAR8 RMI2 MYOF UBOX5 ANHX BAAT LTBP1 FASTKD5 KLHDC8A KLRB1 NXNL2 ANKRD6 WNT4 SNRNP25 ZBTB10 DPCD TMEM25 TMEM132C PCDH12 DPP9 LRRC10B H2BC5 MRPS23 OR11H2 CPNE7 SOS2 GRM4 MCC CNPY1 REG1B OR2T1 SPDYA C10orf88 CAV1 ATG2B OR52A1 PLIN3 PSG9 ABCC4 CSMD3 HRH1 LDLRAD2 MAP7D1 CEBPD CD74 KCTD11 GORASP1 ZNF79 MYL12A TNFSF15 RAD1 RHBDF1 RGS2 CYP8B1 DYNC2I2 DBNDD2 HTR1D FOXS1 CNTNAP1 CASKIN1 SYF2 AKT1S1 IL31RA TMEM176B STAT5B CCDC15 TLL2 UROS OR4C11 SPOUT1 OR4N2 MYADM ZNF418 OTULIN LRRC4C CCL24 TANC2 LCT AKAP8 PRSS27 LEMD1 TRMU KATNAL1 PLK5 PRKAB2 RUSC2 RING1 KRTAP13-4 ADAMTS12 MRPL13 OR51C1 PHC1 SST FOXL2 DDX39B OR2AT4 GPR162 MRPS5 ITGA4 CD300LD ADAT3 OR2M7 OLFM2 VEGFA CACNA1I BTAF1 ZNF280B PFN4 RAD54L2 DELE1 UBE2B SCAMP4 SPSB1 TMEM198 PCM1 NOP56 MYL4 OR56B2 LETM2 INMT MGAT4A ACTL7B TNS1 APBA1 TTC36 LTBP4 OSBP TLN1 OR2AG1 OR4K17 SLC30A3 NDUFS7 AQP12A SIRT5 OR2L13 KIF1A LSM11 OR2T35 VAV1 RPL13 ARHGAP45 CEP68 GLS SCGB3A1 TPTE PLAAT3 SLC17A3 PRSS56 AKR1C2 ABI3 NR6A1 SOS1 ARHGEF38 ZNHIT3 MGAT4C DECR2 KRR1 ACVR1

Column: Supplemental_Table_S9.xlsx-Sheet_3_muscle-Gene_symbol
Genes (409): PSMA8 CAMTA2 NOP9 ALDH3A2 RGS13 TTC21A STIP1 UNC5B PLCB2 SSPN ADCY6 KCNJ2 RGMA ATF2 KCNC4 FAM181A OR52P1 SH2B3 TMEM242 MREG TDRD12 PALLD SYF2 RAB33B DHRS1 FARP1 P2RX3 OR52N5 CARMIL1 CCDC116 PPP1R3B DBP PTPN7 GADD45A ABI3 MROH2A ACTL8 ARID1B GCG CCR7 AVL9 OR5K3 ATP5MC3 XYLT1 PAFAH2 XPR1 NPFF AXL ATP5PO GRHL1 AAMDC DHX16 ARLN SYNPO NRIP3 ALG8 KDM4D NT5C3A GBF1 PSMD2 OR2M7 ATP1B3 ZBTB16 ANKMY1 SUB1 TMPRSS12 PCDHB4 GORASP1 PTCD2 PWP2 MACROD1 PAFAH1B3 CORIN NEIL2 SOX10 PHF10 FBLN2 OR2T35 TWSG1 DVL3 SCN3A DUSP28 RNASE4 CRYBB1 ANAPC16 KANK1 CYP4F2 RCBTB1 BACH2 OR52D1 CCL14 SIRT2 LHFPL7 SPTB CTSB TTC9 RFX1 EIF4EBP1 DCN SP7 SLX9 SNX15 OLFML2A CHRNA2 MXD1 ALDOB C1QL4 IFITM3 SLC16A9 NTHL1 TLDC2 SERPINH1 ANAPC7 NXPH3 CPZ KLRB1 KHDC4 ZBP1 HOXA5 SOX30 HNRNPUL1 SSRP1 SIN3A COX8A CC2D2A SOX6 CDRT4 PRIMA1 DDIT4L PTPN14 WBP1 CEP68 SLAMF1 ACSS2 HNRNPD CDIP1 C16orf96 SYN3 ARHGAP23 IRF7 CAPSL EYA3 SLC25A19 CREB3 GPAT4 ELF3 CISD2 ADCY5 D2HGDH ZNF543 RIT1 RBP3 CHRND ALX4 SLC23A3 FANCF ZFP62 SKI ARHGEF19 CYP2S1 COX7A1 ARFGEF3 CLCF1 LRRC8C CLASP1 NOL6 SOCS7 SRD5A1 TPD52L2 TUT7 FERMT2 DHX40 RASA3 PSCA TSPAN15 DMBT1 FAS LZTS3 OR10H1 PAM16 MGAT5 ARRDC3 NCOR2 HABP4 SLC4A8 FOXF2 TNFAIP8 PRR19 PRLH OLFM1 MCC NIPSNAP1 SELE OR2T34 EBPL TET2 CERS3 DGCR8 TSPAN18 KIF21B PINK1 EBF1 CAPNS1 ACOX2 STPG4 OR2T29 SMYD3 NHERF4 KRT78 GNB1 ACVR1 ANKDD1A CCDC90B SPI1 RSF1 EPAS1 TMEM191C KRT75 CACNG8 LPIN1 FRMD1 ABCC4 OR56A3 STIM2 EPOR DLAT TBX1 CDC16 LAT2 CNFN TBC1D14 FER1L6 CYP1A2 DPAGT1 ATP12A CACNA1G NUBP1 HDDC3 MYO19 NSUN2 CCDC39 EYA4 TIMM10 ADAMTS2 RXFP4 ALG3 TLN1 SLC41A3 DIRAS2 DYTN CCR5 CPNE5 EXOC3 HEATR1 OR3A2 PIEZO1 AZIN2 AHRR TMEM9B CPNE2 FAM184B USP25 SYBU SLC16A6 OR2S2 TPBG MRPL52 NFKBIB VKORC1 FAM120B MEGF8 P2RX7 MBD3L3 PRR5 CAMP SORCS2 CCT5 CRLS1 TMEM165 SGPL1 GSDMD SIPA1 CLEC18B BACC1 LY6D OR7D4 UNG AS3MT OR52N2 DOC2A B4GALT1 SERPINA3 ABCB1 CBY3 CCDC9B RNASEK CHD3 ASCL2 GNPDA1 UNC45A PDP1 OR52E4 DPM1 SPIRE1 ATP5MK NMRAL1 ATF1 YDJC C1QBP ANKRD60 REEP4 ADAM33 TOE1 MANBAL MAN2C1 TRMT112 RASAL2 GNGT2 PDE4C NEUROD4 PIGW OR5AC2 UBE2E2 NFKBIA BMP3 GPR107 PSD3 NXNL1 KRT74 MCUR1 HEY2 FBXO42 FOXQ1 SLC52A3 HTR3A GJB3 LRRC25 PKN2 GSTA1 OR56A5 PRR23E MAML3 TCOF1 NOG DLX1 OR52N1 ABHD16B PYDC2 WNK1 GPER1 SLC30A10 GPAT3 ATPSCKMT ZNF581 CCL4 EXOSC2 TNFSF12 PHLDA2 OR10H4 TTLL4 MED6 TTLL10 KRTAP9-1 TRDN RDH16 TLR5 MAS1 OR2T11 VASH2 LGI3 MRPL30 ACCSL KCNU1 ATL2 SCN5A MOCS3 L1TD1 B4GALNT2 RPAP1 CIMAP3 MIEF1 PLXDC1 B3GNT6 AEBP1 CBL RANBP3L GARIN4 DEFB108B DGKQ TMEM8B ITPKB FUT2 ZC3HAV1L VN1R4 GPX6 GALNT10 OR2AJ1 ZNF146 FDXR CEP131 CHRNG ATXN7L1 DOCK1 HIPK3 PDLIM7 MYADM CYP4B1 CYP2F1 MTPN

Column: Supplemental_Table_S9.xlsx-Sheet_4_brain-Symbol
Genes (364): METTL24 FCRL6 HOXD11 CSAD ABI3 LCT PACC1 SYT17 COL12A1 ASTN1 INO80C PNPLA3 RWDD1 KCNJ11 OR13D1 KRCC1 PDE10A GP9 OR52N1 ALB NDUFS1 MAN2C1 CASKIN2 LAMC1 PRKD3 MAP2K3 KIF1B BMPR1B GNGT2 PENK ARHGAP24 MZT2A HOXD12 GSTM3 WNK2 CPLX2 CPN1 SERPINA4 SLC4A7 PMPCB CALCB BTBD17 CALHM4 NFIL3 FES ASB4 TM2D2 ZNF169 POU3F3 SMYD3 DISP1 TGIF2 MESP2 OR1J4 SESTD1 ADIPOR2 TESMIN JMJD8 CTRB1 SDCCAG8 NIPA2 SMPD4 NFKBIA ALPI SPRY1 OCSTAMP CTHRC1 BMP6 ASS1 ABHD8 F11 GARIN5A ARID5B OR52E5 VEGFA PSMD12 ZFYVE9 MRPL30 HOXD10 GARRE1 TMPRSS12 EVX2 ADIPOQ CD79A LPL OR52N5 MOB3B INSL6 RSF1 OSBPL6 SCYL1 SNX20 CYP4F8 ANKRD17 BZW1 L1TD1 CACNA2D4 ZNF865 LGI3 H4C14 B4GALT1 GPX4 H3-3A CYRIA FHIP1B TAGAP CCDC9B MED22 LDAF1 BARX2 NECAP1 H1-0 EPB41L4B CSTB H2BC11 OR1A1 C1QTNF8 PPP1R35 ALDH1B1 VPS37B AAMDC MBD3L3 SPATA7 OR52E4 OR52N2 ENC1 GPR153 TAB2 HOXC5 ITPKB NOL11 TSEN54 KBTBD11 LSM4 MYH9 NCAPG2 TNP2 ASCL2 GJA1 PEX5 SACK1D OR2T12 SERPINA3 RPL23A FKBP9 KMT2C DUSP4 PRDM7 SGPL1 PHOSPHO1 DYNLRB2 TEKT4 FOXF2 EMC10 PATL1 MTARC2 MYO1E CEP170 OR56A5 ANHX PLA2G4E RTF2 KRT75 GRIN3B OR10H4 CCN4 MRO DLX6 DHRS3 TFAP2D USP12 HAX1 SHCBP1L CCDC62 RASD1 CREB3L4 SCG2 EXOC7 NOD2 MED11 NDC80 OSBPL3 NEK6 OR2T35 PRAM1 DAPL1 ZSWIM5 TUBGCP6 DNAH6 OR56A3 CCS PON3 CCK PWWP2B TNFAIP6 ELAC1 KCNA3 TET2 DCTN6 EPOR PTPRN2 MRPL39 C10orf88 LUC7L3 S1PR4 MMACHC TAF4 CENPS PAK6 SCAMP1 ZACN VIP TFAP2C VASH2 ZGRF1 EBNA1BP2 C1QL1 BOD1L1 MECOM OR52P1 TMEM88 TRABD CHD1L PDCL3 KCTD16 SLC25A40 PXDC1 ANXA13 MRPS27 GPI HSPA9 RDH16 OR2M7 SRP14 ACVR1 NEIL2 GPR179 RNF223 VN1R4 CORIN CD274 HOXD13 ZNF804B GLYCTK PFKL PTGS1 EEF1B2 WDFY3 TMEM242 CCDC82 ARHGAP20 CTRL ANXA6 CDK10 TMEM270 SCAF8 TTYH2 STEAP1 HACD1 ARF1 PHACTR4 PHC1 USHBP1 MYADM PLVAP USP36 OR5K3 DLG5 ABCB1 COX4I2 TEAD1 KRTAP9-1 JRKL MASP1 DOK2 GRIN2B SLC22A9 DACT1 PARP16 ATP8A1 WDR81 LRRTM1 RGS1 MPDZ MTMR6 HYCC2 HOXD8 MYO7B ANKLE1 NAGK APOBEC4 ANKRD28 TGIF1 SPZ1 TNS2 PTPRZ1 IFT43 COLGALT2 DNAH3 TMPO ASPHD2 MARCHF10 FBXL14 KPNA7 TXN2 FAM110D ZDHHC2 CEP68 SMAD4 ACTL7B SMUG1 DBF4 COQ2 ZC3H3 ZG16B ABCC4 SPON1 OR2T11 FXN SLC35D1 MLF2 PCBD2 ADAM9 OR2T1 JAM2 CPNE4 KPTN PRDM8 SLC19A1 OR5AC2 ESPNL PPP1R14C ERMP1 H2AC12 NDUFB3 ATAD2 CTU1 XPO7 SPINK1 KRTDAP METTL4 OR2AJ1 SFRP1 FANCI MATN2 NDUFAF4 LYPD4 KCNK9 ADAMTSL2 CHN2 KLHDC9 UBA52 FKBP8 MPV17L NXNL2 UBXN2B GALNT2 TPM1 POLB TMEM230 SYTL1 OR2S2 ARHGEF2 EVX1
